Paper: PMC3919631
Gene lists read by software from the paper's tables and supplementary files (Rummagene). Names were converted to human gene symbols, whatever the organism studied; row order is not kept.

Column: v1.xml-Table_1-Aptamer_target
Genes (8): CD8A CD4 FOLH1 TNFRSF8 ERBB2 TLR9 TNFRSF13C MUC1
